Paper: PMC12869226 (part 3 of 3)
Gene lists read by software from the paper's tables and supplementary files (Rummagene). Names were converted to human gene symbols, whatever the organism studied; row order is not kept.

Column: mmc6.xlsx-Table_S4A-Table_S4A_Shown_are_all_proteins_in_all_WGCNA_modules_from_this_manuscript; mmc6.xlsx-Table_S4J-Unnamed_1; mmc6.xlsx-Table_S4K-Unnamed_1; mmc6.xlsx-Table_S4L-Unnamed_1; mmc6.xlsx-Table_S4M-Unnamed_1
Genes (1813): A1BG, A2M, AAK1, ABCA2, ABHD14A, ABHD14B, ABI3BP, ACACA, ACAN, ACE, ACHE, ACO2, ACP1, ACP2, ACTA1, ACTN4, ACVR1B, ACVR2A, ACYP1, ACYP2, ADA2, ADAM10, ADAM11, ADAM15, ADAM17, ADAM22, ADAM23, ADAM28, ADAM9, ADAMDEC1, ADAMTS1, ADAMTS2, ADAMTS3, ADAMTS4, ADAMTS8, ADAMTSL1, ADAMTSL2, ADAMTSL3, ADCYAP1, ADCYAP1R1, ADGRA3, ADGRB1, ADGRB2, ADGRB3, ADGRG1, ADGRL1, ADGRL2, ADGRL3, ADH5, ADI1, ADIPOQ, ADIRF, ADM, AEBP1, AFM, AGA, AGRN, AGT, AHCY, AHNAK, AHSG, AJAP1, AK1, AKAP11, AKAP12, AKR1A1, AKR1B1, ALB, ALCAM, ALDH1A1, ALDOB, ALDOC, ALPK1, ALPL, AMBP, AMIGO2, AMPH, AMY1A, ANG, ANGPT2, ANGPTL2, ANGPTL4, ANGPTL7, ANKRD30A, ANP32B, ANPEP, ANTXR1, ANXA1, ANXA2, ANXA5, ANXA6, AOC3, AP1B1, AP2B1, APCS, APLP1, APLP2, APMAP, APOA1, APOA2, APOA4, APOB, APOC1, APOC2, APOD, APOE, APOF, APOH, APOL1, APOM, APP, AQP1, AQP4, ARG1, ARHGAP36, ARHGDIA, ARHGDIB, ARHGEF18, ARMH4, ARSA, ARSG, ART3, ASAH1, ASGR2, ASL, ASPH, ASTN1, ATF6, ATF6B, ATOX1, ATP1A1, ATP1A2, ATP1A3, ATP1B1, ATP1B2, ATP2A1, ATP2A3, ATP2B2, ATP2B4, ATP5F1A, ATP5F1B, ATP6AP1, ATP6AP2, ATRNL1, AVP, AXL, AZGP1, B2M, B3GALNT1, B3GAT1, B3GAT3, B3GNT2, B3GNT9, B4GALNT1, B4GALNT4, B4GALT1, B4GAT1, BACE1, BAMBI, BASP1, BCAM, BCAN, BDNF, BGN, BKGD, BLMH, BMP1, BMP6, BMP7, BMPR2, BNC2, BPNT2, BSG, BST1, BST2, BTD, BTN2A1, C11orf87, C16orf89, C1GALT1, C1GALT1C1, C1QA, C1QB, C1QC, C1QL1, C1QL3, C1QTNF1, C1QTNF3, C1QTNF4, C1QTNF5, C1R, C1S, C1orf56, C2, C3, C4A, C4B, C4BPA, C4BPB, C5, C5orf15, C6, C7, C8A, C8B, C8G, C9, CA10, CA11, CA14, CA3, CA4, CACHD1, CACNA2D1, CACNA2D2, CACNA2D3, CACNG6, CADM1, CADM2, CADM3, CADM4, CALB1, CALCA, CALD1, CALM3, CALML5, CALR, CALU, CALY, CAMK2A, CAMK2B, CAMK2D, CANT1, CANX, CAP1, CAPG, CAPS, CAPZA1, CARD11, CARTPT, CASP14, CAST, CBLL2, CBLN1, CBLN2, CBLN3, CBLN4, CBR1, CCDC40, CCER2, CCK, CCL14, CCL2, CCN2, CCN3, CCN5, CD109, CD14, CD163, CD177, CD200, CD209, CD248, CD302, CD320, CD33, CD44, CD46, CD47, CD55, CD58, CD59, CD5L, CD74, CD81, CD82, CD83, CD84, CD8A, CD9, CD93, CD99, CD99L2, CDH1, CDH10, CDH11, CDH12, CDH13, CDH15, CDH18, CDH19, CDH2, CDH20, CDH22, CDH3, CDH4, CDH6, CDH7, CDH8, CDH9, CDKL1, CDSN, CEL, CELA3A, CELSR2, CEMIP, CEND1, CENPE, CETP, CFB, CFD, CFH, CFHR1, CFHR2, CFHR3, CFI, CFL2, CFP, CGREF1, CHAD, CHCHD2, CHGA, CHGB, CHI3L1, CHI3L2, CHID1, CHIT1, CHL1, CHMP4B, CHODL, CHRD, CHRDL1, CHST1, CHST10, CHST12, CHST15, CHST3, CHST6, CHST7, CHST8, CKB, CKM, CLDND1, CLEC11A, CLEC3B, CLEC5A, CLEC7A, CLIC1, CLIC4, CLIC6, CLMP, CLN5, CLPX, CLSTN1, CLSTN2, CLSTN3, CLTB, CLTC, CLUL1, CMBL, CNDP1, CNDP2, CNP, CNPY2, CNPY3, CNR1, CNTFR, CNTN1, CNTN2, CNTN3, CNTN4, CNTN5, CNTN6, CNTNAP2, CNTNAP4, CNTNAP5, COA3, COCH, COL11A1, COL12A1, COL14A1, COL15A1, COL16A1, COL18A1, COL1A1, COL1A2, COL21A1, COL28A1, COL3A1, COL4A1, COL4A2, COL5A1, COL5A2, COL6A1, COL6A2, COL6A3, COLEC12, COMP, CORO1A, COTL1, COX16, COX17, CP, CPA4, CPAMD8, CPB1, CPB2, CPD, CPE, CPLX2, CPM, CPN1, CPN2, CPPED1, CPQ, CPVL, CPXM1, CPXM2, CPZ, CRABP1, CRB2, CREG1, CRELD1, CRELD2, CRHBP, CRIM1, CRIP1, CRISP3, CRISPLD1, CRK, CRP, CRTAC1, CRTAP, CRYAB, CRYM, CSF1, CSF1R, CSF2RA, CSPG4, CSPG5, CSRP1, CST6, CSTA, CSTB, CTBS, CTHRC1, CTSA, CTSB, CTSC, CTSD, CTSF, CTSH, CTSL, CTSO, CTSS, CTSZ, CUEDC2, CUTA, CX3CL1, CXADR, CXCL12, CXCL16, CYCS, CYRIB, CYSTM1, CYTL1, CZIB, DAG1, DBH, DBI, DCBLD1, DCC, DCD, DCHS1, DCN, DDAH1, DDAH2, DDB1, DDR1, DDR2, DDRGK1, DDT, DDX19B, DEFA1, DEFB1, DGCR2, DIPK1C, DIPK2B, DISP2, DISP3, DKK3, DLD, DLG4, DLK1, DLK2, DLST, DMKN, DNA2, DNAJB11, DNAJB2, DNAJC3, DNASE1L1, DNASE2, DNER, DNM1, DPEP2, DPP10, DPP3, DPP4, DPP6, DPP7, DPYSL2, DRAXIN, DSC1, DSC2, DSC3, DSG1, DSG2, DSTN, DTD1, DYNC1I2, DYNLL2, DZIP3, ECM2, ECRG4, EDA2R, EDN3, EDNRB, EEF1A2, EEF1G, EFCAB14, EFEMP1, EFEMP2, EFNA1, EFNA3, EFNA5, EFNB1, EFNB2, EFNB3, EGFL8, EGFLAM, EGFR, EHBP1L1, EHD3, EIF2AK3, EIF3J, EIF4B, EMILIN1, EMILIN2, EMILIN3, ENDOD1, ENG, ENO1, ENO2, ENO3, ENOPH1, ENPP2, ENPP4, ENPP5, ENPP6, ENSA, ENTPD6, EPB41L2, EPDR1, EPHA10, EPHA4, EPHA5, EPHA6, EPHA7, EPHB2, EPHB3, EPHB6, ERAP1, ERAP2, ERBB3, ERBB4, ERLIN2, ERP44, ESAM, ESD, ESM1, EVI2A, EXT1, EXT2, EXTL2, EXTL3, EZR, F10, F12, F13B, F3, F5, F9, FABP3, FABP4, FABP5, FABP7, FAH, FAHD1, FAIM2, FAM171A1, FAM171B, FAM174A, FAM177A1, FAM184A, FAM20A, FAM20B, FAM20C, FAM234B, FAM241B, FAM3A, FAM3C, FAP, FAT1, FAT2, FAT3, FBLN1, FBLN2, FBLN5, FBLN7, FBN1, FBN2, FBXO2, FCGBP, FCGR2A, FCGR3A, FCN2, FCN3, FDPS, FETUB, FGF17, FGFR1, FGFR2, FGFR3, FGL2, FHL1, FIBIN, FILIP1L, FITM1, FJX1, FKBP1A, FKBP2, FKRP, FLG2, FLNB, FLNC, FLRT1, FLRT2, FLT3, FMOD, FN1, FNDC9, FOLR1, FOLR2, FOXL2NB, FREM2, FRMPD1, FRRS1L, FRZB, FSCN1, FSTL1, FSTL3, FSTL4, FSTL5, FTH1, FTL, FUCA1, FUCA2, FURIN, FXYD1, FXYD6, FZD2, FZD6, FZD8, GAA, GABARAP, GABARAPL1, GABARAPL2, GAL3ST3, GAL3ST4, GALM, GALNS, GALNT1, GALNT10, GALNT11, GALNT13, GALNT15, GALNT16, GALNT17, GALNT18, GALNT2, GALNT5, GALNT6, GALNT7, GANAB, GAP43, GAS1, GAS6, GASK1A, GASK1B, GBA1, GC, GCC2, GCSH, GDA, GDF10, GDF11, GDI1, GDI2, GFAP, GFRA1, GFRA2, GFRA3, GGCT, GGH, GGT5, GGT7, GINM1, GJA1, GKN1, GLA, GLB1, GLDN, GLG1, GLIPR2, GLO1, GLOD4, GLRX, GLTP, GM2A, GMFB, GMFG, GNAS, GNB1, GNPDA1, GNPTG, GNS, GOLIM4, GOLM1, GOLM2, GOT1, GOT2, GPC1, GPC4, GPI, GPM6A, GPNMB, GPR158, GPR180, GPR37, GPR37L1, GPRC5B, GPX3, GRB2, GREM1, GRIA2, GRIA4, GRID2, GRN, GRP, GSR, GSS, GSTM2, GSTM3, GSTM5, GSTO1, GSTP1, GTF2IRD2, GUCA2A, H1-3, H2AC20, H2BC21, H3-3A, H4C1, H6PD, HABP2, HACD3, HAGH, HAPLN2, HAPLN4, HAVCR2, HBEGF, HCRT, HDGF, HDHD2, HEBP2, HEG1, HEPACAM, HEPH, HEXA, HEXB, HGF, HGFAC, HHIP, HILPDA, HK1, HLA-A, HLA-B, HLA-C, HLA-DPA1, HLA-DPB1, HLA-DRA, HLA-DRB1, HLA-DRB5, HLA-E, HMCN1, HMGXB4, HNRNPA1L2, HNRNPCL1, HP, HPRT1, HPX, HRG, HRNR, HROB, HS6ST1, HS6ST3, HSP90AA1, HSP90AB1, HSP90B1, HSPA13, HSPA1B, HSPA2, HSPA4, HSPA5, HSPB1, HSPE1, HTRA1, HYDIN, HYOU1, ICAM1, ICAM2, ICAM5, ICOSLG, IDH1, IDS, IDUA, IFI30, IFI6, IFNAR1, IFNAR2, IFNGR1, IFNL1, IFT172, IGF1, IGF2, IGF2R, IGFALS, IGFBP2, IGFBP3, IGFBP4, IGFBP5, IGFBP6, IGFBP7, IGFBPL1, IGLON5, IGSF1, IGSF21, IGSF8, IL18BP, IL1R2, IL1RAP, IL1RAPL1, IL6R, IL6ST, IMMT, IMPA1, IMPDH2, IMPG2, INAFM1, INHBB, INSR, IQGAP1, ISLR, ISLR2, ITGA1, ITGA7, ITGB1, ITGB2, ITGB4, ITGBL1, ITIH1, ITIH2, ITIH3, ITIH4, ITIH5, ITM2A, ITM2B, ITM2C, JAG1, JAG2, JAM2, JAM3, JAML, JCHAIN, JPT1, JUP, KCTD12, KDR, KIAA0319, KIAA0319L, KIAA1549L, KIAA1755, KIF5A, KIT, KITLG, KLHL2, KLK11, KLK6, KLK7, KLKB1, KRT1, KRT10, KRT14, KRT16, KRT17, KRT2, KRT5, KRT6A, KRT6B, KRT6C, KRT74, KRT77, KRT78, KRT80, KRT85, KRT9, L1CAM, LAIR1, LAMA2, LAMA4, LAMA5, LAMB1, LAMB2, LAMC1, LAMC3, LAMP1, LAMP2, LAMP5, LAP3, LARGE1, LASP1, LAYN, LBP, LCAT, LCN1, LCN2, LCP1, LDHA, LDLR, LDLRAD3, LEAP2, LEKR1, LFNG, LGALS1, LGALS3, LGALS3BP, LGALS7, LGI1, LGI3, LGMN, LHPP, LILRB1, LILRB3, LILRB4, LINGO1, LINGO3, LIPA, LMAN1, LMAN2, LMNA, LNPEP, LOC102723407, LOXL1, LOXL3, LPA, LPL, LRFN2, LRG1, LRIG1, LRIG2, LRP1, LRP11, LRP1B, LRP2, LRP4, LRP8, LRPAP1, LRRC17, LRRC4, LRRC4B, LRRN1, LRRTM2, LRTM2, LSAMP, LSP1, LSR, LTA4H, LTBP1, LTBP2, LTBP3, LTBP4, LUM, LUZP2, LY6D, LY6H, LY75, LYNX1, LYPD1, LYPD6B, LYVE1, LYZ, MAG, MAMDC2, MAN1A2, MAN1B1, MAN1C1, MAN2A1, MAN2A2, MAN2B1, MAN2B2, MANBA, MANEAL, MANSC1, MAP1B, MAPK1, MARCKS, MARCKSL1, MARCO, MASP2, MAT2A, MATN2, MATN3, MB, MBL2, MCAM, MCFD2, MDGA1, MDGA2, MDH1, MDH2, MDK, ME1, MEGF10, MEGF6, MEGF8, MEGF9, MELTF, MEPE, MERTK, MESD, MET, METRNL, MFAP2, MFAP4, MFGE8, MFRP, MGAT1, MGAT2, MGAT3, MGAT5, MGP, MIA, MIA3, MIEN1, MIF, MILR1, MINPP1, MLEC, MMP13, MMP16, MMP17, MMP19, MMP2, MMP28, MMRN2, MOG, MOXD1, MPZ, MRC1, MRC2, MRPL35, MSLN, MSN, MST1, MSTN, MT1E, MT1F, MT2A, MT3, MXRA7, MXRA8, MYDGF, MYH11, MYH16, MYL9, MYOC, MYRF, NAGA, NAGLU, NAGPA, NAXE, NBL1, NCALD, NCAM1, NCAM2, NCAN, NCMAP, NCR3LG1, NCSTN, NDRG1, NDRG2, NDRG3, NDRG4, NDST1, NECTIN1, NECTIN2, NECTIN3, NEDD8, NEFL, NEFM, NEGR1, NELL1, NELL2, NENF, NEO1, NETO1, NEU1, NFASC, NGF, NGFR, NHERF1, NICOL1, NID1, NID2, NIPBL, NIT2, NLGN1, NLGN2, NLGN3, NLGN4X, NME1, NME3, NOMO2, NOTCH1, NOTCH2, NOTCH2NLB, NOTCH3, NPC1, NPC2, NPDC1, NPEPPS, NPPC, NPTN, NPTX1, NPTX2, NPTXR, NPW, NPY, NQO2, NRCAM, NRG3, NRGN, NRN1, NRP1, NRP2, NRSN2, NRXN1, NRXN2, NRXN3, NSF, NSG1, NTM, NTNG1, NTNG2, NTRK2, NTRK3, NTS, NUCB1, NUCB2, NUDC, NUDT3, NUDT5, NUTF2, NXPH1, NXPH4, NYX, OAF, OBP2A, OBSCN, OGN, OLFM1, OLFM2, OLFML1, OLFML2A, OLFML2B, OLFML3, OMD, OMG, OPCML, OPTN, OR1M1, ORM1, ORM2, OSCAR, OSMR, OTUB1, OXR1, OXT, P4HB, PA2G4, PAFAH1B1, PALM, PAM, PAMR1, PAPLN, PAPOLA, PAPPA2, PARK7, PATJ, PBXIP1, PCDH1, PCDH10, PCDH17, PCDH18, PCDH19, PCDH20, PCDH7, PCDH8, PCDH9, PCDHA9, PCDHAC2, PCDHB10, PCDHB15, PCDHGA11, PCDHGA4, PCDHGA9, PCDHGB6, PCDHGC3, PCDHGC4, PCDHGC5, PCM1, PCMT1, PCOLCE, PCOLCE2, PCP4, PCSK1, PCSK1N, PCSK2, PCSK6, PCSK9, PCYOX1, PDCD1LG2, PDCD5, PDCD6IP, PDGFA, PDGFB, PDGFRA, PDGFRB, PDIA3, PDIA4, PDIA6, PDYN, PEA15, PEBP1, PEBP4, PECAM1, PENK, PEPD, PGA4, PGAM1, PGD, PGLS, PGLYRP2, PGM1, PGM2, PGRMC1, PHPT1, PI15, PI16, PIANP, PIBF1, PIGR, PIK3IP1, PILRA, PIP, PITHD1, PKP1, PLA1A, PLA2G15, PLAUR, PLBD2, PLD3, PLD4, PLEKHB1, PLG, PLOD1, PLOD2, PLOD3, PLS3, PLTP, PLXDC1, PLXDC2, PLXNA1, PLXNA2, PLXNB1, PLXNB2, PLXNB3, PLXNC1, PLXND1, PMCH, PNOC, PODN, PODXL, PODXL2, POFUT4, POLK, POMC, POMGNT1, PON1, POSTN, POTEE, PPIA, PPIB, PPIC, PPM1N, PPP1CA, PPP1R7, PPP3R1, PPP5C, PPT1, PRAP1, PRCP, PRDX1, PRDX3, PRELP, PREP, PRG4, PRKAR1A, PRKAR1B, PRKCSH, PRL, PRND, PRNP, PROCR, PROS1, PROZ, PRR19, PRRG1, PRRT1, PRRT2, PRRT3, PRSS1, PRSS2, PRSS23, PSAP, PSAT1, PSMA3, PSMA4, PSMA5, PSMA7, PSMC6, PTGDS, PTGES3, PTHLH, PTK7, PTMA, PTMS, PTN, PTPA, PTPN6, PTPRD, PTPRF, PTPRG, PTPRJ, PTPRK, PTPRM, PTPRN, PTPRN2, PTPRR, PTPRS, PTPRT, PTPRZ1, PVALB, PVR, PXDN, PXYLP1, PZP, QDPR, QPCT, QSOX1, QSOX2, RAB14, RAB2A, RABL6, RAC3, RAD23A, RAD23B, RAN, RANBP1, RARRES2, RBP1, RBP3, RBP4, RCN1, RCN2, RDX, RECK, REEP6, REG1A, RELN, RELT, RETN, RGMA, RGMB, RGN, RGS10, RHOA, RIC3, RIDA, RMDN3, RNASE1, RNASE2, RNASE4, RNASE6, RNASET2, RNF13, RNF167, RNH1, RNPEP, ROBO1, ROBO2, ROBO4, ROR1, RPL18, RPS28, RPS5, RSU1, RTBDN, RTN1, RTN4, RTN4R, RTN4RL1, RTN4RL2, RTTN, S100A1, S100A11, S100A13, S100A4, S100A6, S100A7, S100A8, S100A9, S1PR1, SAA1, SAA4, SARAF, SBSN, SBSPON, SCAMP1, SCARA5, SCARF1, SCG2, SCG3, SCG5, SCN1B, SCN2B, SCN3B, SCN4B, SCN7A, SCRG1, SCRN1, SCUBE1, SCUBE2, SCUBE3, SDC1, SDC2, SDC4, SDCBP, SDF4, SEL1L, SELENOF, SELENOM, SELENOP, SELL, SEMA3A, SEMA3B, SEMA3C, SEMA3D, SEMA3E, SEMA3F, SEMA3G, SEMA4A, SEMA4B, SEMA4C, SEMA4D, SEMA5A, SEMA6A, SEMA6B, SEMA6C, SEMA6D, SEMA7A, SEPTIN7, SERINC1, SERPINA1, SERPINA10, SERPINA3, SERPINA4, SERPINA6, SERPINA7, SERPINB1, SERPINB12, SERPINB3, SERPINB6, SERPINB9, SERPIND1, SERPINE1, SERPINE2, SERPINF1, SERPINF2, SERPING1, SERPINI1, SEZ6, SEZ6L, SEZ6L2, SF3A1, SFN, SFRP1, SFRP4, SFTPD, SGCE, SH3BGRL, SH3BGRL3, SH3KBP1, SHBG, SHISA5, SHISA6, SHISA7, SHISA8, SHISA9, SHROOM3, SIAE, SIGLEC14, SIGLEC9, SIL1, SIRPA, SKP1, SLC12A2, SLC12A5, SLC1A2, SLC24A2, SLC2A13, SLC34A3, SLC38A10, SLC38A6, SLC39A10, SLC39A12, SLC3A2, SLC5A5, SLC6A1, SLC6A11, SLC8A1, SLC8A2, SLIT1, SLIT2, SLIT3, SLITRK1, SLITRK2, SLITRK4, SLITRK5, SLITRK6, SLPI, SMOC1, SMPD1, SMPDL3A, SMPDL3B, SNAP25, SNCB, SNCG, SNED1, SNN, SNX12, SOD2, SOD3, SORCS1, SORCS2, SORCS3, SORL1, SORT1, SOX21, SPARC, SPARCL1, SPINK1, SPINK5, SPINT1, SPINT2, SPOCK1, SPOCK2, SPOCK3, SPON1, SPON2, SPP1, SPRING1, SPRN, SPTAN1, SPTBN1, SQSTM1, SRGN, SRPX, SSC5D, SST, ST13, ST3GAL6, ST6GAL1, ST6GAL2, ST6GALNAC1, ST8SIA3, ST8SIA5, STAB1, STC1, STC2, STMN1, STMN3, STOML2, STOX1, STX12, STX1A, STX1B, STX7, STYK1, SUCO, SULF2, SUMF2, SUMO2, SUMO3, SUN3, SUSD5, SV2C, SVIP, SYCP2L, SYN1, SYT1, SYT11, SYT2, SYT7, SZT2, TAC1, TAC3, TAFA1, TAFA2, TAFA5, TAGLN, TAGLN3, TALDO1, TBCA, TBCB, TCN2, TF, TFF3, TFPI, TFRC, TG, TGFB2, TGFBI, TGFBR1, TGFBR2, TGFBR3, TGM2, TGM3, TGOLN2, THBS2, THBS3, THBS4, THSD4, THSD7A, THY1, TIE1, TIMP1, TIMP2, TIMP4, TINAGL1, TKT, TM9SF3, TMED3, TMED4, TMED7, TMEFF1, TMEFF2, TMEM108, TMEM132A, TMEM132B, TMEM132C, TMEM132D, TMEM132E, TMEM165, TMEM245, TMEM25, TMEM59, TMEM59L, TMPRSS5, TMX4, TNC, TNFRSF12A, TNFRSF14, TNFRSF19, TNFRSF1A, TNFRSF1B, TNFRSF21, TNFSF13, TNFSF13B, TNN, TNR, TNXB, TOLLIP, TOM1L2, TOMM22, TPBG, TPM1, TPM2, TPM3, TPP1, TPPP3, TPST1, TPT1, TREM2, TRH, TRHDE, TRIL, TRIM23, TSKU, TTLL6, TTR, TUBB, TWF2, TWSG1, TXN, TXN2, TXNDC17, TXNDC5, TXNL1, TXNRD1, TYRO3, UBA1, UBE2L3, UBE2NL, UBE2V2, UBL3, UBQLN2, UCHL1, UFC1, UFM1, ULBP2, UMOD, UNC5A, UNC5B, UNC5C, UNC5D, UQCC3, UQCC4, UTP20, VAMP2, VAPA, VASN, VAT1, VAT1L, VCAM1, VCAN, VCP, VEGFA, VEGFC, VGF, VIM, VIP, VIT, VLDLR, VMO1, VNN1, VSIG4, VSNL1, VSTM2A, VSTM2B, VTN, VWA1, VWA7, VWC2, VWF, WARS1, WBP2, WDR19, WFDC1, WFDC12, WFDC2, WFDC3, WFIKKN2, WIF1, WSCD1, WSCD2, XXYLT1, XYLT1, XYLT2, YIPF3, YJEFN3, YWHAB, YWHAE, YWHAG, YWHAH, YWHAQ, ZBTB17, ZBTB18, ZFPL1, ZNF648, ZP2, ZSCAN18

Column: mmc6.xlsx-Table_S4B-Table_S4B_Shown_are_hub_proteins_in_the_M1_module_along_with_correlations_of_hub_proteins_with_the_clinical_trait_scores_and_the_gene_expression_profile
Genes (16): B3GAT3, CALCA, CCN5, CD209, COCH, DBH, EPHA6, HLA-DPB1, HLA-DRB1, PCDHGA4, SBSPON, ST6GAL1, SYT11, TSKU, VAPA, VEGFA

Column: mmc6.xlsx-Table_S4C-Table_S4C_Shown_are_hub_proteins_in_the_M2_module_along_with_correlations_of_hub_proteins_with_the_clinical_trait_scores_and_the_gene_expression_profile
Genes (58): A1BG, ACACA, AMBP, APOL1, APOM, AZGP1, C1QA, C1QB, C1QC, C1R, C1S, C2, C3, C4A, C4B, C5, C6, C8A, C8B, CDH19, CFB, CFH, CFHR1, CFHR2, CFI, COL6A3, CP, DPP6, DSC3, DZIP3, FETUB, GC, GDA, GLG1, HGF, HPX, HYDIN, ICAM2, ITGB4, ITIH3, ITIH4, LCN2, LRG1, MMP2, NPTN, PCDH7, PI16, PRND, S1PR1, SERPINA1, SERPINA3, SERPINA6, SERPINA7, SERPINF2, SERPING1, SHISA7, VTN, WFDC3

Column: mmc6.xlsx-Table_S4D-Table_S4D_Shown_are_hub_proteins_in_the_M3_module_along_with_correlations_of_hub_proteins_with_the_clinical_trait_scores_and_the_gene_expression_profile
Genes (21): C9, CCL14, CFHR3, COL15A1, CRP, F10, F12, FAP, FSTL3, GGT5, ISLR, LBP, LTBP2, MGP, POSTN, SAA4, SERPINE1, SLPI, SORCS1, TGM2, TNN

Column: mmc6.xlsx-Table_S4E-Table_S4E_Shown_are_hub_proteins_in_the_M4_module_along_with_correlations_of_hub_proteins_with_the_clinical_trait_scores_and_the_gene_expression_profile
Genes (21): CD47, CHST3, IGFBP6, MASP2, MIA, PCDHB15, PIBF1, PLXDC2, PROS1, SELENOP, SEMA4A, SLC38A6, SNED1, SPINK1, SPON2, TCN2, TGFBI, TGFBR1, TIMP1, VCAM1, VSIG4

Column: mmc6.xlsx-Table_S4F-Table_S4F_Shown_are_hub_proteins_in_the_M6_module_along_with_correlations_of_hub_proteins_with_the_clinical_trait_scores_and_the_gene_expression_profile
Genes (40): ADGRB2, AJAP1, CACNA2D1, CBLN4, CDH1, CDH13, COL28A1, CPLX2, CSPG5, CX3CL1, EFNB2, FBN1, FGL2, FILIP1L, GMFB, GOLM2, HS6ST3, KIAA0319, LAMC1, LY6H, NELL2, NID2, NRCAM, NTM, OPCML, PCDH8, PCDHAC2, PIANP, PREP, PTPRN, PTPRN2, SCG2, SCN3B, STOX1, SYT1, TAFA2, TAFA5, TMEM59, TNFRSF21, VGF

Column: mmc6.xlsx-Table_S4G-Table_S4G_Shown_are_hub_proteins_in_the_M7_module_along_with_correlations_of_hub_proteins_with_the_clinical_trait_scores_and_the_gene_expression_profile
Genes (50): ACP2, ADGRB3, APLP1, APLP2, ATP1B2, BCAN, CA11, CBLN1, CBLN3, CNPY3, CUTA, DGCR2, EFNA3, FAM3A, FSTL4, GALNT13, GALNT18, GRIA2, GRIA4, GRID2, ICAM5, ITM2B, LFNG, LTA4H, LYZ, NCAN, NFASC, NLGN4X, NPTX1, NPTX2, NPTXR, NRXN1, NRXN2, NRXN3, NTNG2, NTS, OLFML3, PCDH18, PSAP, RGMB, RTN4R, SEMA3G, SEMA6B, SERPINI1, ST8SIA5, TRIM23, TWF2, VEGFC, XYLT1, ZP2

Column: mmc6.xlsx-Table_S4H-Table_S4H_Shown_are_hub_proteins_in_the_M10_module_along_with_correlations_of_hub_proteins_with_the_clinical_trait_scores_and_the_gene_expression_profile
Genes (24): APP, CD163, CNTNAP2, EFNA1, EPDR1, FOLR2, GPC1, LINGO1, LY6D, MAG, MEGF8, MRPL35, NLGN2, NLGN3, NTRK2, OMG, PCDH17, PCDH9, PLD3, PTPRZ1, RTN4RL2, SEMA7A, SLITRK2, VAT1

Column: mmc6.xlsx-Table_S4I-Table_S4I_Shown_are_hub_proteins_in_the_M13_module_along_with_correlations_of_hub_proteins_with_the_clinical_trait_scores_and_the_gene_expression_profile
Genes (21): ACHE, ANTXR1, CLMP, CRYAB, CZIB, EMILIN1, ERAP2, FCGR2A, GLTP, GSTM3, KLK11, MARCKSL1, NQO2, OBP2A, PCDHGB6, RNASE6, RPL18, SCN2B, SERINC1, TG, TOMM22

Column: mmc7.xlsx-Table_S5B-Unnamed_1
Genes (29): ACE, ADA2, AGRN, CD200, CD99, COTL1, DMKN, DNAJB2, EFNA1, FUCA1, HEXB, HS6ST1, IGFBP2, KLK6, LAMP1, MAN2A1, MRC2, MT1E, MXRA7, NAGA, NSG1, PLXNB1, PPP5C, QPCT, RBP4, SEMA4C, SIRPA, VAT1L, WFIKKN2
